Paper: PMC5297640
Source: Rummagene, which extracts columns of genes from supplementary tables. Genes are given as human symbols even where the study used another organism, and not in the table's order.

Column: ijms-18-00005.nxml--Gene
Caption: of mRNA expression level in cisplatin-resistant cells compared with parental cells (Figure 1A and **Table 1**)  Expression profile of genes annotated to regulation of excretion in cisplatin-resistant cellsNHERF1TAC1AGTR1AVPR1ACOMTEDN1PTGER3
Genes (7): AGTR1, PTGER3, NHERF1, EDN1, TAC1, AVPR1A, COMT
